Paper: PMC12579606
Gene lists read by software from the paper's tables and supplementary files (Rummagene). Names were converted to human gene symbols, whatever the organism studied; row order is not kept.

Column: 12195_2025_860_MOESM1_ESM.pdf-1-ADAM17_APOE
Genes (6): CCL2, IL3, IL7, KLK3, TGFB1, TNF
